Paper: PMC9489957
Gene lists read by software from the paper's tables and supplementary files (Rummagene). Names were converted to human gene symbols, whatever the organism studied; row order is not kept.

Column: mmc9.docx-0-Gene
Genes (5): UBC, OXTR, CRHR1, CRHR2, GAPDH
